Gene lists read by software from the paper's tables and supplementary files (Rummagene). Names were converted to human gene symbols, whatever the organism studied; row order is not kept.

Genes (5): CLNS1A WDR20 MAML2 SCOC SUB1
Column: v1.xml-TABLE_II-UCSC_RefGene_name

Genes (29): ACSM3 TEX26 RPS23 TTI2 ATP13A3 MACROH2A2 DUSP22 H1-3 ATXN7L3B DHRS7B C6orf15 SPP2 EBF1 JMJD1C CWF19L2 PTPRN2 CXXC1 MXRA8 ACTN1 PRKAR2B ALPK1 ZFP57 CASP8 NLRP6 STEAP4 ADAMTS6 TNFSF13B RUNX1 TAP2
Column: v1.xml-TABLE_III-Gene_name

Genes (10): EPX ZNF862 IL5RA ZFPM1 RPS6KA2 KCNH2 ACOT7 PRG2 EVL SLC25A26
Column: v1.xml-TABLE_IV-UCSC_RefGene_name

Genes (10): IL5RA RPS6KA2 KCNH2 ACOT7 GSE1 ACOT8 EPX ZFPM1 PRG2 LRIG1
Column: v1.xml-TABLE_IV-UCSC_Known_gene

Genes (27): IL5RA NOM1 RFPL4B TRAPPC9 TLDC2 VKORC1L1 ZNF862 RPTOR KIF5C IRF6 SIGLEC8 EGFLAM PRKCZ ZFPM1 LPIN1 EPX IL4 AP5B1 MS4A2 DAPK2 PRR35 PCYT1A GSE1 PDE6H IGF1R SLC25A25 EVL
Column: v1.xml-TABLE_V-Gene_name

Paper: PMC6556405
